Paper: PMC13506280
Gene lists read by software from the paper's tables and supplementary files (Rummagene). Names were converted to human gene symbols, whatever the organism studied; row order is not kept.

Column: v1.xml-Table_7-Patient
Genes (16): DNAH11, TOX3, MORC2, LMAN2L, ITGA11, B9D1, MYO6, DCHS1, SH3KBP1, PAK6, OSBPL1A, BDP1, PAG1, ROMO1, LRP3, PRAG1

Column: Data_Sheet_1.DOCX-0-Gene
Genes (17): PRAG1, SH3KBP1, LMAN2L, ROMO1, LRP3, BDP1, TOX3, DCHS1, OSBPL1A, DNAH11, KIAA1217, RNF220, PAG1, MYO6, ITGA11, PAK6, B9D1
